Paper: PMC13696809
Gene lists read by software from the paper's tables and supplementary files (Rummagene). Names were converted to human gene symbols, whatever the organism studied; row order is not kept.

Column: mmc2.xlsx-TableS2A_related_Fig_4B-Wang_Supporting_Table_S2_Genes_in_Heatmap2_in_Fig_4B_1653_genes
Genes (1518): CXXC4, MMS19, ADAM17, DCTN1, MYH10, TSTD2, RPS13, NPIPB12, CA5B, MX1, TNS1, MEAF6, KANK2, UPP1, IRS2, HS6ST2, SAFB, PDLIM7, PIP5K1A, TMEM33, LIX1L, ATP6V0D2, OLFML2A, UBR7, RNPS1, TGFBR2, ERICH1, TAF1A, VCPIP1, EGFLAM, RPS27L, RAI2, MORN4, PIK3IP1, PABIR1, ADGRE5, ZNF771, RPL10A, KDM6A, LRRC7, SUPT16H, SCD5, ASF1B, SH3PXD2B, ACTR1B, PMPCA, ARHGAP1, CACNA1B, FLI1, MKRN2, HSPA14, SORBS1, ST3GAL1, KPNA6, ST6GALNAC6, RASA3, DDX39A, MKKS, CCND3, KIF1A, IRAK1, EPHB6, MLST8, DNAJB9, YIPF6, CRYZ, SPECC1L, LRP12, SNX25, TSC22D4, DHX33, ESX1, CMBL, ATAD3A, RPL36A-HNRNPH2, MYRIP, RASSF5, PTN, IGFBP7, PCBP2, SNRNP200, UCP2, MTFMT, ZSCAN18, ITPR2, CROCC, PCDH17, DNAAF11, EIF3D, MACO1, PAX9, HOMEZ, RPL21, SP100, GCHFR, ZNF202, PLPP6, RPS5, ZNF814, FOSL1, SLC16A10, ZNFX1, CCNQ, RITA1, SALL1, ZNF17, DHRS4L2, BUD31, LSM6, CLDN15, TEDC1, ATAD5, TERF1, MXD4, HK2, KLHL15, EIF2AK3, RCC1, ARHGAP8, GATA3, RBM23, SULF1, NUDT15, MAP4, AP1S1, CYFIP1, ACSL3, CAMTA2, PTGER2, ARHGAP20, RPLP0, TNPO3, ZNF506, SLC35A5, MBD6, SGMS1, SPMIP4, CCDC106, ANTXR2, MKS1, SEC63, ALKBH5, NEFL, USP20, FGD3, MGAT4B, NOP53, LAMB1, TMCO4, SFMBT1, MYO1D, SLIT2, MICU2, SPG11, ATF3, ANXA1, MRGBP, MSI1, ENDOD1, DACH1, STPG1, SLC60A2, CBX3, ETFB, SEMA3G, SNX5, PCDH19, TMEM106C, RNF146, INF2, RFLNB, KICS2, FZD7, TMEM94, PEX3, HOXC11, NELFCD, RND1, TMEM200C, GCFC2, SLC16A4, AHCY, ASPNAT, NFIB, ZFYVE9, ULK3, MRPL16, SORL1, ADISSP, GRSF1, SH3GL2, FHOD1, MRM1, NSUN4, METTL25, SLC43A1, YWHAH, SH3BGRL2, TOX, SLC4A11, CAMK2G, MCUB, IDE, SLC35A1, LY6E, MPV17, MCL1, DDAH1, LAMA5, CCNB1IP1, CHD1, NYAP1, ZFP82, EEF1D, BMAL2, IGF2BP1, RBFA, GTF2IRD2B, ANKRD52, RPL34, GRB7, CEP78, NABP2, RPS7, PFAS, CRABP2, PTGES3, EIF5B, FAM111B, SRSF2, ID4, MTCL3, KIF27, HOXA10, ARHGAP24, LPCAT3, EEF1G, MAPK11, GGNBP2, NOP56, SOX9, ABITRAM, DTYMK, ZZEF1, ASS1, CSPG4, IFIH1, PLEKHA8, GPHRA, SERPINB8, HOXC13, TOP1MT, RBMS3, SRPX, PPP1R15A, TIMP1, IQGAP2, GPR179, FKBP11, CFAP20, DBNDD2, STOX1, PABPC1L, NSRP1, NDUFV3, ZBTB45, ADAMTS1, GPR153, TWSG1, TLCD4, SLC2A14, PC, MED13, TUBGCP2, NOA1, DDX52, DDX59, GALNT14, RPL37, HIVEP2, ZNF521, TCOF1, MRPS33, ZNF304, NLGN2, PLA2G4A, NPIPB6, DHRS4, HSPA1A, PPIH, REEP1, CCDC40, POGLUT2, NEK6, ESD, RPL12, PADI2, NONO, MARCHF9, RPS16, LRFN1, RIOX1, ABCG4, SART1, EFEMP1, RHBDF1, GDNF, ZNF883, QARS1, CKB, FAM50B, RFC2, PLAGL2, PDGFB, BACH1, AHNAK2, ZRSR2, TTC3, PCDH10, EOMES, CDS1, RORB, PRR5-ARHGAP8, PALD1, FBXO30, ATAD2, CDCA5, RFX5, ZNF254, NIFK, DACT1, SLFN5, RAD54L2, RAB9B, IST1, NFIA, GNMT, ALDOA, GABRB3, TRIM16, RIC3, CC2D1A, ABCB7, MXD1, PPP1CC, EEF1B2, BIRC3, CFDP1, ADAM9, RTN4RL1, GOPC, ZNF85, NCKAP5L, RPS3, SAV1, PGM5, SORD, ADAMTS9, IGDCC4, XRCC3, RHOQ, NCOR1, MIER1, NT5C2, HSPA13, POFUT3, RCN1, RUNX1, MATN3, RBM38, SH3BP4, ABCA8, ZNF219, JAM2, POU4F1, CHAF1A, GRB10, GAMT, ZNF791, SERBP1, CASK, MLLT11, TPM4, KCND3, DYNLL2, ZCCHC3, DMRT3, ASB9, EYA4, PRXL2B, TMEM209, MYLIP, VCAN, TUBA1A, CEP162, POFUT1, MID1, GALNT3, DMTN, SIRT3, NRDC, RPL22, GPR143, VPS35L, NBPF11, ZNF738, CA2, HSPA1B, ZBTB42, GALE, TMEM39B, RPLP2, PCOLCE, GLDC, ZNF558, TRAK1, KAT6A, TDRKH, AHDC1, PLAGL1, CTTNBP2NL, CD151, RASL11B, CAPS, AZIN1, LTBP3, FLNC, NPAS2, CIZ1, SYT11, TNFSF15, RGS20, ATXN7L2, CHRNA5, VASN, NOB1, TOM1L2, TPPP, ZNF747, TUFM, NDEL1, ZNF551, CCT4, SMARCA4, RPL7A, PJA1, BCL7B, HACE1, RPL41, SANBR, LTBP4, CAMSAP2, IFNLR1, RPL15, TCFL5, COCH, ITFG1, PMAIP1, SLC26A7, ERVK3-1, ATXN1L, PDE1B, GAB2, SAT1, GTF2H4, CCT3, SPTLC2, TECTA, IGFLR1, DPYSL3, FERMT1, MYH15, SLC25A43, CCDC88C, SERPINB9, NANS, RAN, BHLHA15, MTCP1, RAI1, CHORDC1, GSTM2, ADCY1, SHPRH, TCEAL7, GTPBP8, IQCK, FTO, LYPD6, FBXW2, INAFM2, UPF3A, TRIM25, KTN1, ZBTB21, EIF3B, NRBP2, ALDH1A2, ZNF667, SERTM1, KAT2A, LIF, ERO1B, AKAP8, LGI2, RAC3, DNM2, MAP1B, CEP85L, TFAP4, CHST14, DCPS, RPS8, SLC25A14, TMEM18, DOT1L, VPS11, EFCAB14, NDUFA10, HCFC1, ANP32B, WDR11, TMEM181, CUX2, CLEC18A, FUT1, RPSA, RPL3, DDX55, NCAPD2, RPL35, SETD7, SULT1C4, SMIM3, MRPL50, SNRPA, SLC16A2, IGFBP2, GAL, ZNF787, MCRIP2, EXOC3, ZNF281, HK1, COQ8A, SLC35A4, ATP1A3, BCAM, PLXNB2, ZNF554, PDGFRA, CDC42BPA, CTDSP1, CDK12, RPL10, ASTN2, DYNLT1, BRD4, RGS10, HLA-DPB1, CA12, RNF187, CKMT1B, NOTCH1, DNASE1, SPAG9, ERCC1, RSBN1, KLF11, BCAS3, EBAG9, PPA1, LYAR, LENG1, DEPDC5, LYRM4, CADPS2, RNF217, ANKRD50, CLASP2, ENPP2, PTMA, PAM, APOBEC3B, RTN4RL2, TRIM28, SNRPA1, COMMD7, DNAJC1, NR4A1, SORCS1, WWP1, BRIX1, NMU, RPL29, FAM184A, ENOX1, UBAC1, DIP2C, ANOS1, FYRD1, GPR101, TOMM20, IPO4, AGTPBP1, EIF3H, USP36, NMUR2, VPS39, KLF6, NUDT4, TAF15, PLXDC2, BAHCC1, DHFR, PDE10A, AXIN2, EPHA8, AHI1, OGDHL, NHSL1, IGF2R, TMEM200A, MDFIC, PA2G4, ARPIN-AP3S2, NOLC1, CTU2, HNRNPUL1, FAM135A, LBR, MEI1, RPL11, CPNE7, ANKRD1, AEN, PIM3, SURF2, MAGEE1, SULT1A1, NHERF2, TTLL12, H4C14, RPL18, RGMB, NEBL, COL5A2, SEC14L1, CTTN, FBXO44, LRRC73, CHDH, UHRF1, EIF4B, NAV1, MIS12, BHLHE22, PLEC, ZFHX4, RPLP1, BTNL9, TSPAN33, AFDN, VPS54, KLHL9, DUSP22, TNFSF9, DAB1, EDA, MRPL44, ZNF583, MAP3K14, APMAP, CLEC16A, PLA2G4B, PCNA, STK17A, PHACTR1, PPIL6, TPD52L2, ZNF227, TRMT112, LARGE1, RPL5, KLHL3, WDR27, XIAP, PSMB5, PGLS, NBPF10, NKX1-2, PODXL, TICAM1, PIAS3, EMD, SENP7, OPHN1, GPX4, PRKCQ, EPHB4, LETM2, AKAP7, DNAJC5, ETNPPL, ZNF296, ARL4C, RACK1, NKAPD1, PEG10, CD99, WBP1L, RABL6, BACH2, MYC, SLC38A10, CCDC77, MAU2, LPAR3, EXOC4, KRT17, B4GAT1, IL6R, ZNF71, RPS27A, KIFAP3, IGFBPL1, SNAPC4, ARHGAP32, LANCL3, GXYLT1, CNGA4, FAM199X, RFWD3, WIPF1, RPL24, GBF1, VWA2, MRPL20, EXOC8, UBXN11, STMN3, C6orf141, ZNF544, ZNF134, TP73, ATP6V1A, THG1L, TOMM7, WDSUB1, TCP11L2, ITGA4, PCMTD1, PWWP3A, GFUS, CEP112, ZNF524, PANK3, B4GALT3, GLB1L2, OR1F1, RPS23, MRPL32, LATS1, GJC1, SLC39A9, ZNF428, IDS, DYRK4, ABCA5, RBBP7, KLRC2, DDX42, NACC2, B3GAT2, SCARA5, KCNJ2, TMEM41B, AMZ2, NPEPPS, ZNF549, NGF, OLA1, NUP133, CBX6, RNGTT, ZNF117, TNFRSF9, ZNF784, PRKD1, GPRC5A, DOK4, NAP1L1, SLC38A1, IRF2BPL, ZNF664, ZDHHC22, SLC19A1, CNOT12, IBTK, GET4, PRTFDC1, SRR, GPR83, ZNF286A, TSLP, SPEN, ZNF121, ELMOD2, HAPLN3, RPS14, DECR1, DYRK1A, PRRC2A, RWDD2B, POLR1E, SLC25A22, BPNT2, ISL2, RSPH9, GFRA2, KDM7A, PMPCB, PKMYT1, SLC25A17, BET1L, MAPK8IP2, MEIOSIN, PPM1E, STAU1, UEVLD, PYGL, AGAP3, SAPCD2, TLE2, RPS6, CYP26B1, PAK1, EPB41L2, NEMF, NLGN1, PHLDB3, NPIPB9, CPNE1, ZFP69B, CNKSR3, ASAH1, RDH13, MNAT1, TBC1D3L, KRT19, H1-0, ARFGEF3, IMPDH1, EHMT2, CDKN1B, RPL36AL, NPTX2, CLN8, SCN2A, MCAM, NFYA, ADAM15, DPP9, ZNF569, AOC2, C1orf35, AHRR, STXBP3, TRAK2, LONRF1, DDX3X, MAMLD1, GRK2, SUV39H1, TCEAL9, CARHSP1, TENT5A, NF1, SLC6A6, BNIP2, CDK15, TUBG2, DUSP9, ARHGEF16, DNAJC10, SPTSSB, MEX3C, DEAF1, SDHA, DDX31, MYO18A, PDE7A, JADE2, MED7, TCF19, METTL23, COPS2, UHMK1, INSC, PHLDB2, ZNF792, FBXO34, DHRS2, EPM2A, YY1, PTTG1IP, SF3A3, RPS24, CREB3L2, JADE1, ABCA6, GTF2H5, NUDT14, BBIP1, HABP4, COBL, PRCC, SCARA3, NRARP, MCM9, SLC38A2, HDGF, POLE4, PLEKHG4B, NOVA2, TMEFF2, P2RY1, ADM2, IPO7, HTR7, ZNF358, KLF2, SLX4, BAIAP2L1, MTSS1, ZNF41, VDAC1, UBL4A, POLG2, MRPL30, PHLDA1, WSCD1, ZNF616, TARDBP, ZNF28, CDKN2A, MYO6, SLC47A1, DCTN4, PPFIA3, EPS15, PALS1, LRPPRC, PHB2, CITED2, DBNDD1, MAZ, NPC1, SAMD5, BRMS1L, GPR75, ZNF530, PPM1G, KARS1, SSBP1, MID2, PCYT1B, EZH2, BMP3, CNTN1, ZMAT3, TIMM9, EMX1, CALCB, USP1, UNC5D, GUSB, CLU, HSP90AB1, CCT7, RPL39, ZNF652, MAP4K2, UST, PSMD5, ZNF189, RPL32, PKP2, CSTF1, NME4, KDM8, PIANP, DYNLT3, OTUD1, CNPY1, DHPS, FLCN, IMPA1, CLNS1A, CSRNP2, SLC35G1, KCNK5, LRFN4, HOXC6, NIBAN1, PIGL, IFRD2, KLHL21, BTN3A2, S100PBP, RCC2, RPS18, EIF2D, STON2, ABHD15, ERV3-1, RPS20, TUBE1, SLBP, RPS9, CSNK1E, ZSWIM7, RPSA2, NRF1, DALRD3, PUSL1, ESRP2, CUL1, SRA1, NOP14, GDF11, FAM89B, GTPBP6, STAT1, SEMA3C, DLX2, RPL7, ABHD3, NUP43, PLA2G4C, HECA, PHF24, TMEM267, UNCX, DPYSL2, ZNF581, CACNG4, MAN2B1, RPL36A, VEGFB, MYO9B, FRK, CCDC85C, SDCBP, THPO, RNASEL, CYCS, GAPDH, PNMA6A, TMEM263, SNRPF, FHDC1, BBC3, SPIRE2, FAM32A, MSC, KCP, NPM1, CFAP53, RPS6KA2, TMSB10, RPUSD4, DSTYK, CCDC136, SYNRG, MATCAP1, GAK, RPS10, ZC3H7B, NFIL3, SARS2, RPL27A, SMYD4, GPC3, SCARB2, GPATCH8, KHDRBS3, MRPL55, WDR5, DCDC2, HLA-DMB, KCNAB3, ANKRD33B, NBPF9, ZNF256, PABIR3, NACA, QNG1, COMMD10, AIF1L, NCOA4, MYO1B, GPR108, HEATR6, XTBD1, HACD1, FPGS, COX7A2L, COPS6, B4GALT2, KIZ, C19orf25, POP7, ZNF845, PHACTR2, MCM5, RPL17, H4C8, ZNHIT2, IMMT, WFDC2, ISOC1, CDKL3, HNRNPC, LRP1, SLC25A38, PROCR, DSEL, BAHD1, MBTPS2, ZNF614, EYA1, PROM1, SACK1B, CTSO, TPP1, AVPI1, ZNF592, RPS15A, SLC25A1, ISYNA1, EIF3E, ZNF160, CAMK4, ZNF841, OTUD7B, DUSP7, KCNG1, NACC1, CNOT3, PRPF38A, PHLDB1, SCUBE3, RPL8, NDUFA2, LAMA1, HOXA7, TFDP1, FRMD6, RPS11, FNIP1, KBTBD11, CDC42EP1, CLHC1, ALPL, CDK4, SPDYE18, TOM1L1, EPS15L1, PGD, BASP1, HNRNPA1, CHST1, STRADA, HELZ, AOC3, NCAPH2, BRAT1, TAF7L, PET100, NUMBL, TSPYL4, RPL31, SCN3B, RADX, MBTD1, ZNF43, EIF2AK1, REPS1, LRRC14, SNX27, ZNF638, MSH2, LRCH2, TNFRSF21, HAUS7, SCO2, FAM110B, NPIPB8, OTUD5, FBXO41, PTPRA, WDR13, INPP5J, RPS25, MBD2, IGFBP3, RPL13A, SSBP3, DMKN, RB1CC1, AMOT, RNF6, HEATR5B, NCKAP1, PPP6R1, RECQL5, UBXN4, C2CD4A, POLE3, RBM15B, ZNF274, L3MBTL3, NPNT, RAB18, UQCRC2, INCENP, GPD1, GMPR2, GSE1, ZNF772, SLC22A15, SLC22A5, FLRT2, SOX8, ZNF512B, COQ5, ICAM4, PIP4P1, SGPP2, ANXA2R, OXA1L, HADH, CLCN2, LHX1, SUCO, DDB2, ARMCX3, GEM, ARRDC4, PLCL2, TFCP2L1, TCF4, NBR1, SLC7A9, RPL14, LRR1, ST6GALNAC5, INPP5D, SNAI2, DCAF5, ZFAND5, STAT5B, CHGB, ACBD7, MUC20, PABPC1, TBC1D9, CDRT4, AGAP2, BLNK, NYNRIN, LRRC37B, UBA3, PTPRK, CDCA4, OXTR, DUSP4, AGPAT4, YTHDF1, CCND1, HSPA2, FLRT3, RPL6, SEC24D, CCDC3, SLC27A5, STXBP6, ETS1, ATP5ME, STMN4, CDK5RAP3, CCN3, GOLPH3L, SPTBN4, RPS21, B3GNT2, SYNE1, SNUPN, ZNF879, NTS, RTN1, ELP2, HOMER3, TSEN34, CNIH1, PLEKHF2, KCNB2, ZNF468, ADAMTS16, ZNF429, SYTL4, ZNF888, GTPBP2, THEM6, BARX2, IK, VGLL3, TOE1, PPA2, BCL10, UNG, IRAK4, TSSK6, GPR50, E2F1, PRKAA1, H3-3A, FAM120B, MRPS5, PLEKHA6, TYRO3, FRZB, RPL28, SALL2, WASL, POLR2L, BLTP3A, ARL3, EFL1, CFAP36, R3HCC1L, STC1, MED23, ATF5, UBE2E3, SYTL1, TMT1A, ABRACL, PPP2R1A, CSE1L, NALF2, INVS, MSRB3, C17orf100, SHF, TEX9, CRAT, ZNF24, GNB5, C1orf53, PHLPP2, NUDT16L1, ITGA5, RPS26, CCT6A, CA8, PNP, FUNDC1, SUSD5, ANAPC5, RNF215, TEX10, SATB1, UBQLN2, NTAQ1, CDC25B, GPD1L, POLR2A, SQLE, C11orf96, PSRC1, EDIL3, PRDM4, ASB6, EIF2S2, TRAP1, NFKBIA, DAAM1, ING3, PRSS12, RPS19, RIMS4, BCAT2, GPR27, XRCC1, PPIA, RPS3A, ANKMY1, MCM7, HERC5, APEX1, CAPRIN1, ARID5B, GDF6, GFPT1, PURG, KCNJ12, SLC25A5, CSRP2, SLC46A1, ZNF446, PRIMA1, MTCL2, DELE1, MBNL1, HAPSTR1, MSL1, ALPK1, SERPINB1, TRO, CCDC90B, NUP160, HNRNPF, CHCHD10, ITGAE, ARV1, ADGRV1, VEZF1, RPS17, PRSS36, TULP3, ZSCAN20, ELOVL5, NBPF12, SET, SNCB, SLAIN2, PRMT2, PIP5K1C, LHX9, DIAPH1, FADS1, LDLRAP1, RGS2, STUM, WSB1, UNC5B, DUSP5, DEMA1, RGS3, CDCA7L, HEY1, TSPAN7, ICMT, CCSAP, RPS29, RCHY1, BOP1, RPL4, CTNNA3, PDIA2, RPL37A, PIM2, GATC, TCEAL1, CAMKMT, FAM228B, MPZL2, SIX1, GLS2, SHISAL2B, RPL9, TYW5, SATL1, CABYR, LIPA, SETD1A, COPZ2, ZKSCAN2, XRN2, PRKCH, METAP2, DNMT3B, TMEM116, PMF1, ADK, DONSON, XKR5, MAP3K2, GPR161, ATP5MC2, U2AF2, DDA1, GPR3, SPATA2L, PRPF6, RPL13, TRAM2, EXOSC6, HPGD, TP53BP2, SRXN1, PPP1R9B, PDLIM1, CYP2J2, NMD3, DTX3, PLCL1, SYN2, USP3, HAND1, RIPK1, SLC35D3, MGST1, RNF208, SLIT1, CCNJ

Column: mmc2.xlsx-TableS2B_related_Fig_4C-Wang_Supporting_Table_S2_Genes_in_Heatmap3_in_Fig_4C_1265_genes
Genes (1166): MKKS, TMEM106C, BRSK1, KRT17, SLCO2A1, HACE1, ATXN1L, STX17, DDX39A, ZNF714, WSCD1, PTTG1IP, NFATC4, OPHN1, PFAS, ZFP82, FLRT3, PDLIM1, SLC38A1, SDK2, GRB7, RYBP, RDH13, HLA-DPB1, ATXN7L2, RIN3, SLC35A4, HPGD, PLEKHG3, CLNS1A, TTC6, BLCAP, SLC2A4, POGLUT2, CYP2U1, RPRD1B, RAB9A, NHLH2, SPATS2, ZMAT3, FTO, RTN1, PIP4P1, ZNF134, ZNF444, HSPBP1, NUDT4, ABHD14B, CNOT3, CCDC144A, TSPAN33, NFKBIA, ZBTB45, ZNF549, MTCP1, MRPS5, ATOSB, FKBP11, HNRNPF, PNP, SRM, NUP133, ZNF121, RB1CC1, PPIL6, HERC5, PIM2, RIMS4, ARHGAP24, TCEAL7, PAPLN, OLA1, NRBP2, SOX12, PPM1A, NYAP1, TBC1D3L, EYA1, CCT6A, AHDC1, BTNL9, EDA, DCPS, CD151, CUEDC2, LARGE1, MCAM, NBDY, CSPG4, SERTM1, FBL, PRMT5, SLC38A2, EFL1, TSTD2, ARF6, SLC16A2, PAG1, MBTPS2, CHST14, KANK2, UBE2M, ZNF24, HOXA10, PRKAA1, SH3RF1, CSRP2, PPM1G, ZNF304, PTGS2, KIF13B, THBD, MRPL32, ZFTA, CCT4, ERFL, SULT4A1, MYBL2, UTP14A, UPP1, BRD2, GPRIN1, HINFP, EIF3C, ELP2, APMAP, ZNF274, DNAJC15, AMOT, PDE7A, EIF2S2, TOMM7, ZNF667, POU4F1, C2orf42, ARHGEF16, ACBD7, ZDHHC13, OTX2, PPP6R1, ITGA5, KDF1, EDEM2, TAB3, CHRNA5, RPS11, CCDC88C, ZNF579, TNNI3, ALOX5, RPSA, NLGN2, ZNF879, GPR143, SNUPN, CHMP2B, HEY1, RIMS1, MAN2B1, BPNT2, NFIB, MED13, AURKC, ANTXR2, CFAP36, WASL, GXYLT1, FIZ1, CDCA7L, SLC12A5, PCDHGB5, APEX1, ALPK2, CDC25B, SCUBE3, ZNF350, CROCC, PTGER4, DBNDD1, GTPBP8, VAX1, ZNF493, YTHDF1, ZBTB21, OXLD1, SEMA3G, MGA, ZNF610, TMSB10, DCTN4, MARCHF9, MRPS26, SF3A3, TCFL5, STMND1, PHACTR2, FAM199X, RCHY1, POLR2L, KDM1B, H2BC5, NEIL3, ZBTB7B, CCNQ, CCDC90B, MSRB3, RAI2, SRGAP2B, SYT11, LATS1, KRT19, DDX31, SHPRH, ELFN1, SLIT1, HSPA1B, BCL7B, DDN, ARHGEF5, H2BC21, STOX1, NUDT16L1, TMUB1, FHDC1, ARHGEF28, CRLS1, ABRACL, MATN2, S100P, HK2, KIF27, CCSAP, NANOS1, TOX, METTL23, SSBP1, KLHL3, PIGL, TNS1, IRAK1, BTN3A2, NCOR2, SAMHD1, POLR3F, ZFP14, CSTF1, RPS21, SPTLC2, RABGAP1, GOLGA8K, TICAM1, RPL11, B4GAT1, SLC35A1, ZNF554, CPNE1, FAM110B, KIAA1143, UCP3, MTHFD1, BOP1, ARAP2, SLC25A1, IPO7, TMEM181, SRPX, POLR1H, MAPKAP1, CTBP1, LRRK1, CNTFR, IQCK, ARPIN-AP3S2, ARHGEF11, GFRA2, BRIX1, OLFML2A, NALF2, PECR, NOS2, EIF2AK1, SPON1, SH3BGRL2, DCXR, SLC25A17, CEP112, ALG6, GEM, MYLIP, H3C10, ZNF670, LEPR, SNAI2, GSTM2, MYOM2, ISOC1, MICU2, ZNF580, PLEKHA7, ABHD15, RDH10, PSPC1, RHOQ, PINK1, EPS15L1, ALG2, H2AC11, MIER1, RHPN1, RNF208, CACNA1B, CEP15, CHCHD10, MAP3K2, SMIM3, DECR1, ALG8, KCND3, SFRP4, SERPINB1, ZC3H15, PEX3, SPEN, COPS2, CCT3, RPS6, YWHAH, HSPA2, SERP2, ECHDC2, DGKK, KCNK2, THG1L, TRIM24, TOMM20, BMP6, FAM184A, RPLP0, ADAM8, XRN2, XRCC3, SALL2, NFYA, CRAT, LRRC7, ZNF71, TPM4, ELOVL5, DYNLT3, ZNF296, POLG2, AGPAT4, SAMD5, GPX4, ZNF324, MPV17, B4GALT2, MMADHC, SPECC1L, MMP16, DCDC2, CALCB, GPR161, NEBL, H4C8, ASF1B, TOM1L1, DEMA1, SIX5, NUP210, RCOR1, UNG, CTPS1, ASS1, RCC2, CA8, SPAG9, SH3PXD2B, ADGRE5, ZC3H7B, ZNF865, DNAJC5, ING3, AUTS2, EFHB, TYW5, RNF122, HOXC6, LRRC37A3, DOK4, NAV2, RNF103, USP20, ZNF428, ADGRV1, KRT80, DACH1, CCNB1IP1, USP13, MRM1, FAM50B, STMN3, MSI1, PHACTR1, IGDCC4, ZFHX4, NBR1, CA2, SULT1C4, FUT4, ZNF595, NACC2, XTBD1, PACS2, TSLP, APRT, ZNF793, IDS, PPA2, MRPL16, PDE4A, DHFR, CRYGD, TMF1, DTX3, PRMT2, HSD17B1, RPL6, LYRM4, SSRP1, RIMKLA, SH3GL2, ZNF823, RHOU, PWWP3A, FOXO6, PA2G4, SP3, GTF2H5, RNF146, NKX2-4, PPP1R10, ZNF43, FAXDC2, LIMS1, MTARC1, B3GNT2, OXA1L, NF1, PKN3, TPD52L2, FBXL16, CHGB, GTPBP2, GDF9, MAPRE1, LRP11, LMTK2, SPIRE2, KLHL15, RIMOC1, RNF187, MRPL30, GDNF, DRC1, RORB, CRABP2, EYA2, SLC35A5, ACSL3, FIGNL2, H2BC12, RPL36A, REPS1, ZNF91, DYRK1A, ZMAT4, KLF11, B3GNT9, DNAH6, CRISPLD1, EXOC4, WIPF1, SYNPO, NBPF10, TEX9, HEATR5B, KDM6A, ITSN2, SLX4, PRMT9, ARHGAP22, RAI1, LTBP3, KLHDC9, ZNF66, ZBTB4, TTL, SACK1H, WDR24, POP7, RNF114, SPINT1, EGFR, NRCAM, DYNLT1, ACACA, ZNF888, DRD1, MSL1, FRMD6, ACADVL, MBNL1, NMD3, CPE, UNC5B, MGAT4B, NAAA, RPL13, DALRD3, HSPB8, STS, SCN2A, KDM8, C1RL, RFXANK, CASP3, GATC, MYC, DCAF11, CNTNAP2, CYP2D6, ZNF133, ZFAND5, CNTN1, RPL21, PPP2R1A, SLC22A5, RDM1, TMBIM1, TEX10, GSE1, YIPF6, GPR50, AKAP7, YY1, MEAF6, PGD, EIF4H, KTN1, SIX1, DSEL, MRPS14, TRIB1, THBS4, ZBTB42, HNRNPA1, RPS10, CASK, AOC2, FLNC, FNIP1, ASPNAT, ZNF329, LIPA, RTL8B, ACSL4, PAX7, FAM229B, MTCL2, KLRG2, PCYT1B, DCLK2, ATXN1, SLC25A29, AIMP1, GCHFR, PPA1, PIP5K1B, TRIM28, HADH, MYO1B, JAM2, NRROS, SLC35E1, ZNF559, NUB1, KCNAB3, TGFA, MAGED2, SLC1A2, GOLGA8O, HOXC13, EME1, EGFLAM, KLHL21, GLIS1, SP100, PLEKHG4B, PRPF6, SGPP2, PABPC1L, FUT1, DPYSL2, GIGYF1, VDAC1, MRGBP, ATP6V1A, HIKESHI, BRAT1, ZNF202, INPP5J, ALDH1A2, ZNF564, EMX1, IBTK, ASAH1, MRPL50, ALPL, PLAGL2, CHST11, TP73, E2F7, BAAT, GRB10, GMPR2, ZNF83, ATAD2, SUSD4, IGFBP7, ZNF254, NT5C2, DLX2, NAT14, ZNF658, BACE2, VEGFB, NUDT15, SLC30A9, FOXN4, PLEKHA8, ATL3, TMPRSS2, UPF3A, DDB2, PRRC2A, CCDC77, PROM1, MTFMT, THAP3, MCM9, RBM38, HABP4, MTCL3, RPS5, L3MBTL3, UNC5D, UCKL1, FADS1, SNRPF, NUP43, ZNF17, ZNF521, DUT, CAMK2G, MRPL24, CCNJ, NAA10, FZD7, ZNF429, EPCAM, NOTCH1, ZNF256, H1-0, ZNF446, ATF3, DYRK4, NOP56, CYB5R4, GDPD1, HES6, AMBRA1, MED18, DEAF1, TCF25, PRXL2A, GLRB, GAK, NAA20, ZNF219, TAF1A, SRSF12, IDH3G, ITPR3, MAGEE1, TNKS2, PTEN, CMPK2, TRAP1, SCAMP5, DYNLL2, PPP1R16A, CGREF1, PATJ, ANKRD33B, PSMD5, ATP5MC2, STON2, CLCN2, BZW2, ANKRD42, PPP1R3G, TCEAL8, EEF1B2, TCEANC, SAMD11, PABPN1, BMP3, ST6GALNAC6, RNPEPL1, NEFM, PDE10A, ST3GAL1, STRADA, ENOX1, DSTYK, SNRPA, WHR1, EYA4, SORD, SERBP1, GTF2IRD2B, BRCA1, DUSP1, PDSS2, EXOC8, PITPNB, DLX4, NGF, RUNX1, PET100, EPN1, SLC4A2, ZZEF1, SLCO5A1, KIZ, MRPL44, AKAP8, TMCO4, WBP1L, DDA1, LHX1, RAB29, PRKCB, PLEKHJ1, LRTM3, NPNT, TACC1, SCN11A, ZNF736, JAK1, GAL, PIEZO2, EXOSC6, PLAGL1, DAAM1, RGS3, SOX3, DDAH1, NFIL3, NIFK, ADPRH, CCN3, SALL1, IGFBP3, INSC, MTFR2, E2F1, RPL14, SOX8, IFIH1, NRG3, EEF2KMT, LETM2, MMP15, ADM2, PIK3IP1, MID2, NPM1, CSE1L, ZNF30, POU2AF3, KHDRBS3, ZNF502, RPS19, CDHR1, CAB39, RNF20, CPXM1, SERPINB9, CYP2J2, ACSS3, ST6GALNAC4, RC3H2, PGS1, NONO, RPL8, PCDH10, CD99, HES1, ETS1, PRKCZ, H2AC13, TAF15, PHB2, TARDBP, STAU1, JADE1, TANC2, ANKRD52, SEMA4C, FAM111A, RNF215, SLC25A43, AMZ2, UNCX, TFCP2L1, TRMT61B, SULF1, EIF2D, LHFPL6, SOX9, SPTBN4, MYO7A, IGFBPL1, JADE2, ISOC2, RPS23, COQ5, PLPP6, GPR75, TUFM, WNT3, ABCB4, SEC63, SRXN1, ANKRD50, TMEM47, HADHA, PLA2G7, SAV1, PHF5A, GNMT, CLU, CORIN, PDIA2, SYTL1, STUM, STK17A, SLC29A1, LRRC37B, NEFH, AFDN, ADAM15, SNX5, FAM111B, RBPMS, TUBE1, PFKM, TMEM200C, CAMK1D, DNMT3B, HSP90AB1, ZSCAN18, PDP1, DUSP7, HEATR6, TOMM34, EDIL3, FBXO30, CAAP1, GBA2, SLC38A10, PMAIP1, SMARCAD1, RALY, CHRNA10, GZF1, THOC5, PKIA, FAM32A, GK, DMTN, ZNF524, ZNF761, VWA2, MAPK11, ZNF700, LRRC61, ESD, ATP1A3, PABIR1, RPS17, NANS, CACNB4, ZBTB10, CSRP1, PHF10, NMRK1, NAP1L1, APOBEC3G, KCNG1, ZUP1, MCRIP2, WDSUB1, LOXL4, ABHD3, FAM110C, NIBAN1, DNASE1, ZNF85, GTF2H4, SERPINB8, MAP4, SLC25A5, WIPF3, COL20A1, HOXA7, NELFCD, EIF3E, NDUFV3, TSC22D4, COBL, DUSP4, MYCN, IRX6, ZNF100, TFB1M, IKZF3, CDK18, PRTFDC1, ADAMTS1, U2AF2, MID1, ENPP2, KICS2, ZNF592, ZNF470, SETD1A, KARS1, HSPA1A, RAB5B, LPAR3, CACNG4, RWDD2B, AACS, ZNF528, PEX2, ZNF845, TSEN34, GPR153, PTMA, VGLL3, BMAL2, CXXC5, MAP7D2, SMARCA4, CMBL, FBXO41, TMED7-TICAM2, PLXNA2, RAB38, GOLGA4, IPO4, ZNFX1, PANK3, EIF3D, ZNF117, BDNF, PRKCQ, ZCCHC3, ZNF331, POLR2A, GPR108, CALB1, AHCY, PLAT, LYPD1, COQ10B, NYNRIN, ANOS1, NCOA3, ZNF558, NEFL, ADISSP, SH2B1, GGCT, ADAM12, BTN2A1, KIF1A, SLC9A1, SLC39A4, ZNF253, MEIS3, NR2C2AP, GPATCH4, C2CD2, SHISAL2B, GLS2, MAPK13, OSGEPL1, BTBD6, GNB5, TMEM200B, TRUB1, RIC3, NRG1, LSM14B, DBNDD2, KHDRBS1, MROH1, PHLDA1, AGTPBP1, TPPP, SUCO, CCDC181, KIFAP3, TLL1, ZNF614, HAPLN3, CACNA1H, ERVK3-1, OGDHL, GAPVD1, ANP32B, ZNF334, LRPPRC, FILIP1, SORCS1, COMMD7, GET4, MICOS13, ZNF530, HOXC11, DACT1, QRFPR, DLG5, DLC1, NIPSNAP3A, SYTL4, SCARB2, AMOTL2, RAN, NDUFA7, CEP78, CCDC57, ABCG4, ERICH1, CXXC4, RPL4, DOT1L, BMP7, NUMBL, LMX1B, LYAR, EIF5B, GNAZ, CEMIP2, ASTN2, TYW3, SLC39A9, PALD1, C18orf32, KBTBD11, MAPK8IP2, CEP162, GNRH2, TSSK6, TAOK1, MAZ, RAC3, NOLC1, SPIRE1, RPS18, SACK1B, OCA2, UQCRC2, DMKN, SFMBT1, NHERF2, NPM3, ATP6V0D2, SPAG17, PMF1, POFUT1, PEG10, TCF4, SAMD8, WDR27, KIF5C, SLC30A7, NIF3L1, HSPD1, LTBP4, NPR2, ZNF569, CTTN, PTGES3, NCAPD2, PLXDC2, MOV10L1, HIVEP2, CPS1, IQSEC2, LURAP1, UST, DAB1, PRKCA, NOP53, MSC, GABRB3, SRR, LRRC66, TRAM2, ATF5, USP28, IRF2BPL, VDAC2, NR4A1, KAT2A, CDK16, TMEM255A, ADK, RYR1, INF2, ZNF711, CAMSAP2, VAPB, DIP2C, SOX11, CYP26B1, PDGFB, HOMEZ, ZNF227, JAG2, ZNF506, PCDH19, BHLHE22, PLEKHF2, MIPEP, RWDD2A, SPTSSB, TGFBR2, TMEM200A, SCN3B, SLC60A2, MAP6, LAMB1, ZFP69B, UCK2, STMN4, TMEM209, MDFIC, SPATA18, INVS, H4C14

Column: mmc2.xlsx-TableS2C_related_Fig_4D-Wang_Supporting_Table_S2_Overlapping_gene_from_C2_in_Fig_3B_C6_Fig_4B_and_Fig_4C_124_genes
Genes (111): SULF1, STMN4, DAB1, PLXDC2, LARGE1, CCDC90B, AGPAT4, SLC35A1, CFAP36, HK2, TUBE1, CEP162, SPECC1L, CACNG4, REPS1, LETM2, PLAGL1, ATP6V0D2, PABPC1L, CEP112, ZFAND5, RHOQ, MAN2B1, ZNF558, MPV17, TSTD2, PDE7A, SYT11, MCM9, IBTK, GTPBP2, HEATR6, KDM6A, EXOC4, IQCK, CALCB, LATS1, TAF1A, WDSUB1, FAM110B, NFIL3, PABIR1, MTCL3, SCN3B, PRKAA1, KIF27, IGFBP3, AKAP7, ABRACL, HEATR5B, METTL23, ZNF554, KICS2, SH3BGRL2, ZNF521, DYRK4, SORCS1, TSSK6, RNF146, ASTN2, PIGL, SPAG9, TMEM209, MBTPS2, NANS, UST, GFRA2, SERPINB1, INSC, CCNJ, POLG2, SEC63, ZNF85, UNC5D, ASAH1, AKAP8, MAPK8IP2, FAM184A, CAMSAP2, CCN3, GPR108, ERICH1, ELOVL5, LIPA, RB1CC1, WDR27, DOT1L, TMEM181, TOM1L1, HACE1, SLC35A5, ZNF506, ZBTB21, KDM8, ZNF202, ATF3, TAF15, MSC, SLC60A2, PLPP6, ZNF254, KAT2A, ZFP69B, FUT1, AGTPBP1, GEM, DEMA1, COQ5, ZNF879, EPS15L1, ZNF429

Column: mmc3.xlsx-TableS3B_Fig5D-Wang_Supporting_Table_S3_Gene_expression_FPKM_Cluster_C6_C7__in_Fig_4B_745_genes
Genes (672): ANTXR2, CEP112, DIP2C, SALL1, LRP12, GNMT, TERF1, GPATCH8, RCN1, ABHD15, MARCHF9, NDUFV3, SP100, CFDP1, ZKSCAN2, FLI1, TYW5, MED13, SLC35D3, SLIT2, TRIM16, RBM15B, ASTN2, HOXA7, ITGAE, CLN8, EYA1, TOM1L2, SLAIN2, IQCK, SEC24D, CEP162, LHX1, TNFSF9, MX1, ASB9, ITGA5, DSTYK, MATN3, SLC6A6, OR1F1, SERPINB1, TCEAL7, RSPH9, ARHGAP1, TMEFF2, DNASE1, EFCAB14, CSRNP2, WSB1, APOBEC3B, EXOSC6, RNGTT, NPIPB8, FAM228B, GDF6, OTUD1, TPM4, SYNE1, SCN2A, CFAP36, CRAT, STRADA, FAM50B, TAF15, SLC35A1, ALKBH5, VCPIP1, ZNFX1, TMEM209, TCP11L2, FLCN, SNX25, KAT6A, MCL1, KCNB2, DSEL, MAP1B, MTCL3, WDSUB1, IRS2, ITPR2, DPYSL2, NLGN2, LRRC37B, L3MBTL3, TRAK1, ENDOD1, CCNJ, NRDC, ARL3, CSRP2, DNAJB9, CDC42BPA, TMEM33, DDX39A, HERC5, DDX52, GPR108, PCDH10, SATL1, FUNDC1, MBTD1, IGF2BP1, ID4, SMARCA4, PLPP6, ARMCX3, TPP1, DNM2, CLASP2, WBP1L, DHX33, ABRACL, ZFP82, UBXN4, PCDH17, LANCL3, TAF1A, NF1, RNF146, PLXDC2, NPAS2, BCAS3, SAFB, ZNF358, FAM32A, ADAMTS1, ZZEF1, PSMD5, ETS1, STC1, TRAM2, SDCBP, SULT1A1, SNAI2, HEATR5B, ZNF791, ZNF429, PLA2G4C, HELZ, MKS1, ANKRD33B, MATCAP1, BACH2, PLAGL1, NPEPPS, MAU2, ELMOD2, TSPYL4, ADAM17, TRAK2, MBTPS2, LETM2, NPIPB12, IBTK, GTF2H5, PDGFB, NMUR2, POLG2, STPG1, KLF6, MRPL50, TWSG1, POFUT3, FAM110B, CFAP53, DDA1, ZNF558, FLNC, GFRA2, KRT17, ZNF202, COQ5, ACSL3, EIF2AK3, SLC60A2, HEATR6, PTTG1IP, ZNF43, TMSB10, PHF24, KDM6A, FAM184A, PHLDB2, NDEL1, NT5C2, TOX, MSI1, VEZF1, POLR2A, BCL10, BRD4, ADM2, NBPF11, PLEKHA8, MPV17, NSRP1, SGMS1, GXYLT1, ANKRD50, NEBL, DONSON, PABPC1L, NCOR1, SCARB2, SLC38A1, NAV1, PCYT1B, FHDC1, ZNF254, IST1, CDRT4, RNASEL, ZNF506, MAGEE1, LRRC73, NPIPB6, SLC25A43, TTC3, SLC25A14, NBPF9, PEX3, WDR11, TULP3, HK2, BACH1, PIP5K1C, MED7, BBIP1, BLTP3A, SLC22A5, RAD54L2, MAN2B1, SPAG9, GATA3, HECA, PABIR1, NUP43, NLGN1, SEC63, UNC5B, ANKRD52, ARRDC4, IMPA1, DAB1, STAT5B, CCN3, AOC3, CNGA4, RHBDF1, BPNT2, DDX3X, ABCA8, FBXO30, REPS1, GALE, AGTPBP1, AXIN2, PWWP3A, DUSP5, GRB7, ZNF160, KLHL3, TUBE1, C11orf96, MYO1B, TGFBR2, SPECC1L, SPMIP4, SLC46A1, MYO18A, NHSL1, SANBR, XKR5, ZNF189, FAM120B, KLF2, TSSK6, S100PBP, SCUBE3, SACK1B, CHORDC1, FADS1, PCMTD1, HK1, TMEM263, ZNF554, KRT19, ARHGAP32, OTUD7B, SH3BGRL2, ZFYVE9, MORN4, TOM1L1, FYRD1, CREB3L2, DEMA1, THPO, FRZB, SLC7A9, SORCS1, TNFRSF9, GSTM2, VCAN, SHPRH, KICS2, TIMP1, PHLDA1, GGNBP2, BAHCC1, ZFP69B, SLC38A2, HACE1, TRO, VPS39, MIS12, CEP78, KPNA6, ZNF521, RNF217, CLU, FBXW2, HAPSTR1, ARL4C, C2CD4A, CAMSAP2, MSC, OXTR, NCKAP1, IRAK4, OPHN1, RPS6KA2, FRK, CCDC136, MYO6, TMEM200C, HSPA14, TSTD2, ABCA5, MEI1, BHLHE22, GPR179, TCEAL1, FTO, MED23, PDE7A, CD99, MCM9, DYRK1A, SLX4, STXBP3, SPG11, ZNF41, ELOVL5, NACC1, RFWD3, TUBA1A, DOT1L, EXOC4, MAP3K14, TNFRSF21, NFIL3, RAI1, FLRT2, RTN4RL2, MAMLD1, ZFAND5, EBAG9, SUCO, WFDC2, ZNF888, ABHD3, ENPP2, SYNRG, ZNF747, KIFAP3, ADAMTS9, MAPK8IP2, HOMER3, PHLPP2, PIGL, PRDM4, TP53BP2, ZSCAN20, FUT1, TENT5A, MTFMT, RB1CC1, PPP1R15A, PURG, TCEAL9, PRMT2, NGF, ARPIN-AP3S2, ERV3-1, DYNLT1, USP36, MSL1, MID2, NEMF, UPP1, NIBAN1, QNG1, DNAAF11, SENP7, GRB10, CHST1, BNIP2, HEY1, ZSWIM7, AKAP8, CHD1, SLC2A14, DNAJC10, EYA4, CA8, TECTA, CCDC40, CACNG4, CAMTA2, ZNF85, SERPINB8, PPP1R9B, PMAIP1, SMYD4, SH3BP4, ERICH1, POGLUT2, UBQLN2, AHI1, HSPA13, COL5A2, RADX, CASK, SLC22A15, METTL23, PROM1, EPB41L2, UST, BASP1, MACO1, RNF6, ZNF281, DYRK4, MYO1D, PLA2G4B, NBPF10, LRCH2, RBBP7, DHPS, MYH10, NFYA, IGFBP3, SRR, FAM135A, TAF7L, AOC2, FNIP1, PDGFRA, IL6R, AKAP7, PANK3, PJA1, ZNF879, VGLL3, INSC, TMEM267, CLDN15, KDM8, ZNF24, ANXA1, CCSAP, MLLT11, CHAF1A, ZNF117, ADAMTS16, PHACTR2, PABIR3, UEVLD, GEM, TBC1D9, NBPF12, LHX9, HAND1, SPEN, CA2, RSBN1, IFNLR1, CDKL3, CABYR, C17orf100, EPS15, DYNLL2, CEP85L, WWP1, AMOT, ADGRV1, AMZ2, NBR1, ZBTB21, GPR143, ZRSR2, TMEM200A, DPP9, LATS1, UBA3, DUSP22, CDS1, SOX9, NCKAP5L, ZNF121, R3HCC1L, TMEM116, IGFBP7, AZIN1, SIRT3, DUSP4, ZNF638, KLHL9, COPZ2, SYTL4, CNOT12, SPDYE18, SCARA5, PPIL6, SLC38A10, DDX55, HCFC1, MYO9B, PLCL1, RHOQ, SLFN5, SCN3B, NEFL, CAPS, NPC1, PGLS, MSRB3, PRKAA1, CLEC16A, SRSF2, EIF5B, ANKRD1, MAP3K2, HIVEP2, SLC16A10, MID1, STMN4, ALPK1, ZNF652, GPR101, CTTN, HABP4, ZNF286A, CC2D1A, CA5B, ZNF28, AFDN, NTS, ATAD5, SETD7, UNC5D, GJC1, GTPBP2, PTPRK, GPR75, SLC26A7, C19orf25, PFAS, ERO1B, PDE10A, KDM7A, INVS, PAM, ATXN1L, PTN, TMEM41B, MEX3C, EPM2A, NPIPB9, KCP, ITFG1, ASAH1, NANS, CCDC90B, ADAM9, MTCL2, KCND3, RIPK1, RNF215, EPS15L1, IDS, LONRF1, WIPF1, CALCB, RGS20, HAPLN3, XIAP, SLC35A5, CITED2, AGPAT4, CTSO, SYT11, GPHRA, GPR83, YIPF6, DYNLT3, PET100, EDIL3, PPM1E, LRP1, ABCA6, SH3PXD2B, ZNF738, VPS35L, ZFHX4, GPR161, ZNF468, DDX59, RECQL5, TMEM94, KIF27, LIPA, CYP26B1, SNX27, ATF3, RAI2, ATP6V0D2, TMEM181, GPRC5A, C6orf141, GFPT1, PIANP, CLHC1, TRIM25, CDK5RAP3, RAB18, KCNAB3, VPS54, UHMK1, PIP5K1A, KAT2A, SULF1, RUNX1, DDX42, LARGE1, AGAP2, PAK1, SEC14L1, FAM199X, ZNF667, GOPC, CTTNBP2NL, AHRR, ARFGEF3, CDK12, WDR27, SLC16A4, CHST14, MYH15, PCDH19, CNKSR3, IDE, TUBG2, IGF2R, MRM1, RAB9B, MUC20, TBC1D3L, SFMBT1, SAMD5
